Paper: PMC5374569
Source: Rummagene, which extracts columns of genes from supplementary tables. Genes are given as human symbols even where the study used another organism, and not in the table's order.

Column: 12885_2017_Article_3233.nxml--deseq_NvsP
Caption: genes showed statistically differential expression between the MCV- positive and - negative groups (Table **3**)  RNAs with differential expression in MCV-negative tumors compared to MCV-positive as analyzed by DeseqNOTCH1NPM1FGFR3METJAK3SMO
Genes (6): SMO, NPM1, JAK3, NOTCH1, FGFR3, MET

Column: 12885_2017_3233_MOESM1_ESM.docx-0-ABL1
Caption: MA, USA consisting of specific primers sets to amplify 50 target genes. (Additional file **1**)  Ion AmpliSeq™ RNA Cancer Panel target genes. The table presents the 50 genes that were investigated in this study. (DOCX 12 kb)
Genes (7): ERBB2, STK11, GNAS, ALK, PIK3CA, AKT1, KIT

Column: 12885_2017_3233_MOESM1_ESM.docx-0-CSF1R
Genes (6): CTNNB1, GNA11, SRC, PDGFRA, EGFR, KDR

Column: 12885_2017_3233_MOESM1_ESM.docx-0-FGFR2
Genes (6): SMO, IDH2, NRAS, FLT3, FGFR3, CDKN2A

Column: 12885_2017_3233_MOESM1_ESM.docx-0-IDH1
Genes (6): SMARCB1, CDH1, JAK3, NPM1, FGFR1, JAK2

Column: 12885_2017_3233_MOESM1_ESM.docx-0-MLH1
Genes (6): MPL, NOTCH1, FBXW7, HRAS, BRAF, SMAD4

Column: 12885_2017_3233_MOESM1_ESM.docx-0-PTPN11
Genes (6): MET, RB1, RET, ATM, HNF1A, EZH2

Column: 12885_2017_3233_MOESM1_ESM.docx-0-TP53
Genes (6): VHL, APC, ERBB4, GNAQ, PTEN, KRAS
